Source: Rummagene, which extracts columns of genes from supplementary tables. Genes are given as human symbols even where the study used another organism, and not in the table's order.

Genes (113): ACVR1C ADPGK AGK AK1 AK2 AK4 ATM ATR AURKB BAZ1B CAMK1 CAMK2B CDC42BPA CDK1 CDK14 CDK2 CDK4 CDK5 CDK9 CHEK1 CHUK CIT CKMT1A CLK3 CMPK1 CSNK1D CSNK1E CSNK2A2 DAPK3 DCAF1 DCAKD DGKB DGKE DIPK2A DTYMK EIF2AK4 ETNK1 FASTKD1 FASTKD2 FGFR1 FYN GAK GALK1 GK GNE GSK3B HK1 HK2 ILK IRAK1 MAP2K2 MAP2K3 MAP2K6 MAP2K7 MAP3K20 MAP3K7 MAP4K4 MAPK1 MAPK3 MARK2 MARK3 MET MTOR NAGK NEK7 NME1 NME3 NME4 NME7 NOL9 OXSR1 PASK PDK1 PDK3 PDPK1 PFKL PFKM PHKG2 PI4KA PIK3C2A PIK3C3 PIP5K1A PKD2 PKM PKN2 PLK1 PMVK PRKACA PRKCB PRKCD PRKCI PRKDC PRPS1 PRPS1L1 PRPS2 RAF1 RIOK2 RPS6KA1 RPS6KA3 SHPK SMG1 SRPK1 SRPK2 STK24 STK25 STK26 TBK1 TK1 TP53RK UCK2 VRK1 VRK2 WHR1
Column: ppat.1014300.s017.xlsx-All_interacting_Kinases-Unnamed_0

Genes (39): AGK AK4 ATM AURKB CAMK2B CDC42BPA CDK2 CDK4 CDK5 CDK9 CKMT1A CSNK1D CSNK2A2 FASTKD2 GALK1 HK1 HK2 MAP2K3 MAP2K7 MAP4K4 MAPK1 MAPK3 MARK2 MTOR NME3 NME7 PDK3 PFKL PIK3C2A PKN2 PLK1 PMVK PRKCI PRKDC PRPS1 SRPK1 TBK1 UCK2 VRK1
Column: ppat.1014300.s018.xlsx-0_62_MiST_threshold-Unnamed_0

Paper: PMC13541192
